Paper: PMC9913134
Source: Rummagene, which extracts columns of genes from supplementary tables. Genes are given as human symbols even where the study used another organism, and not in the table's order.

Column: cells-12-00377.nxml--GPCR_Name
Caption: in adipose tissue of obese human subjects are listed in Table 3 (downregulated) and **Table 4**  List of GPCRs that are upregulated in the subcutaneous adipose tissue of obese human subjects and their expression profile in mouse adipose tissue and 3T3 L1 adipocytesHealthy Obese vs. LeanC3AR1CCR5CCR7ADGRG3FPR1CXCR2CCR2GPR183CXCR4CCR1FPR3HTR7S1PR4ADGRE1CX3CR1GPR132ADORA3LPAR2CELSR1HRH2LPAR5P2RY13FPR2GPR85ADGRE2DRD1GPR162LHCGRPTAFRHRH1CMKLR1OPRK1
Genes (32): GPR85, LPAR2, LPAR5, GPR132, FPR2, HTR7, OPRK1, ADORA3, PTAFR, CX3CR1, LHCGR, CCR7, ADGRG3, CCR2, ADGRE2, FPR3, FPR1, CMKLR1, C3AR1, HRH1, P2RY13, HRH2, ADGRE1, CXCR2, CCR5, GPR162, GPR183, CXCR4, DRD1, CELSR1, CCR1, S1PR4
